Source: Rummagene, which extracts columns of genes from supplementary tables. Genes are given as human symbols even where the study used another organism, and not in the table's order.

Genes (36): ABRAXAS1, APC, ATM, BARD1, BLM, BMPR1A, BRCA1, BRCA2, BRIP1, CDH1, CDK4, CDKN2A, CHEK1, CHEK2, EPCAM, MEN1, MLH1, MRE11, MSH2, MSH6, MUTYH, NBN, NF1, PALB2, PMS2, PTEN, RAD50, RAD51B, RAD51C, RAD51D, RET, SMAD4, STK11, TP53, VHL, XRCC2
Column: 12885_2019_5756_MOESM6_ESM.xlsx-Supplementary_Table_S5-Supplementary_Table_S5_List_of_Variants_of_Uncertain_Significance_VUS
Caption: individuals from the Balkan Peninsula receiving a VUS as a result compared to 43.7% (**6**)  Table S5. List of Variants of Uncertain Significance (VUS). (XLSX 87 kb)

Genes (26): ABRAXAS1, APC, ATM, BARD1, BLM, BRCA1, BRCA2, BRIP1, CHEK2, MLH1, MSH2, MSH6, MUTYH, NBN, NF1, PALB2, PMS2, PTEN, RAD50, RAD51B, RAD51C, RET, STK11, TP53, VHL, XRCC2
Column: 12885_2019_5756_MOESM3_ESM.xlsx-Supplementary_Table_S2-Supplementary_Table_S2_List_of_Pathogenic_Likely_Pathogenic_variants
Caption: using the 26 gene panel, while the following 746 individuals were analyzed using the **3**  Table S2. List of Pathogenic/ Likely Pathogenic variants. (XLSX 51 kb)

Paper: PMC6547505
